Paper: PMC9926305
Gene lists read by software from the paper's tables and supplementary files (Rummagene). Names were converted to human gene symbols, whatever the organism studied; row order is not kept.

Column: mmc3.xlsx-S2-Table_S2_Enriched_RNA-protein_interactions_for_XAR-associated_lncRNAs
Caption: proteins involved in RNA processing and stability as well as translational regulation were enriched (**Table S2**)  Table S2. Enriched RNA-protein interactions for XAR-associated lncRNAs, related to STAR Methods
Genes (231): AARS1, ABCA6, ACIN1, ADAMTS12, ADAMTSL3, ADCY10, AGGF1, AIFM1, AKAP8L, ALKBH5, ASCL2, ATF1, ATP10A, ATXN2, AUH, BCCIP, BLTP3A, BRCA1, BRD1, BUD13, CAPRIN1, CDC40, CDK9, CELF2, CNTLN, CPSF1, CPSF2, CPSF3, CPSF4, CPSF6, CPSF7, CREB1, CSTF2, CSTF2T, CTBP1, DDX24, DDX3X, DDX42, DDX54, DDX55, DDX59, DDX6, DGCR8, DHX30, DHX9, DIP2A, DIS3, DISP1, DKC1, DROSHA, E2F1, EFTUD2, EIF3B, EIF3D, EIF3G, EIF3H, EIF4A3, EIF4G2, ELAVL1, ELAVL3, ELK4, ESF1, ETS1, EXOSC5, EZH1, EZH2, FAM120A, FASTKD2, FASTKD4, FIP1L1, FKBP4, FOXD2, FTO, FUBP3, FXR1, FXR2, GABPA, GEMIN5, GGT6, GNL3, GPKOW, GRSF1, GRWD1, GTF2B, HDAC9, HECW2, HLTF, HNRNPA1, HNRNPH1, HNRNPK, HNRNPM, HNRNPU, HNRNPUL1, HSPA2, IGF2BP1, IGF2BP2, IGF2BP3, ILDR1, ILF3, IRF1, IRX2, KAT2A, KAT5, KHSRP, KIAA0586, KIF27, KIF3B, KLF1, KLF5, LARP4, LARP4B, LARP7, LIN28A, LIN28B, LMTK3, LSM11, MADD, MATR3, MBNL2, METAP2, MLEC, MOV10, MROH2A, MSI2, MTPAP, NCBP2, NCBP3, NELFA, NKRF, NOL12, NOLC1, NONO, NOP58, NPM1, NSUN2, NUDT21, NUMA1, OBI1, PBRM1, PCBP2, PCF11, POLR2G, PPIG, PPIL4, PREX1, PRG4, PRPF8, PTBP1, PTPRG, PTPRM, PUM2, PUS1, QKI, RANGAP1, RAPGEF3, RBFOX2, RBL2, RBM15, RBM22, RBM27, RBM5, RBMX, RC3H1, RFX1, RIMS1, RO60, RPS11, RPS3, RPS5, RTCB, RUSC2, SAFB2, SBDS, SERBP1, SF3A3, SF3B1, SF3B4, SHOC1, SIGLEC1, SLBP, SLTM, SMNDC1, SND1, SPPL3, SRRM4, SRSF1, SRSF3, SRSF7, SRSF9, STAU1, STRC, SUB1, SUGP2, SUPV3L1, SYNJ2, TAF15, TAF3, TARDBP, TBX22, TERF1, THAP1, TIA1, TIAL1, TNIK, TNRC6A, TRA2A, U2AF1, U2AF2, UCHL5, UGGT1, UPF1, VIM, WDR5, WRN, XPO5, XRCC6, XRN2, YBX3, YTHDC1, YTHDC2, YTHDF1, YTHDF2, YTHDF3, YWHAG, ZC3H7B, ZMYM3, ZMYND11, ZNF184, ZNF518A, ZNF622, ZRANB2
